Source: Rummagene, which extracts columns of genes from supplementary tables. Genes are given as human symbols even where the study used another organism, and not in the table's order.

Genes (1277): RPL4 CD47 HADHA CACNB1 RAB4B CS PBRM1 DECR1 HNRNPUL1 PRKACA GAP43 SAFB2 FIP1L1 TMEM65 MDH1 EIF4G2 ADD3 SNX1 RANGAP1 RPSA ADAM22 NSF KPNA3 FKBP8 BRD2 NEFL NDRG2 LMNA DIRAS2 RAB3B LRRC7 EEF2 ARL8B MTCL3 GLUL GPM6B MDH2 PGM2L1 CLTC TJP1 IMPA1 AHCY CADM3 GOT1 SNRNP200 U2SURP TIAL1 PRKCA CSNK2A1 PHIP TPI1 CTSB RPS9 DDX42 PQBP1 APEX1 PSMD3 RPL21 SEPTIN4 SF1 STX12 TOP2B ERLIN2 SLC25A22 RBM14 CCT3 TRA2A PGRMC1 AMPH CLMN TPPP3 ATP1A2 SLC16A1 KHDRBS3 BCAM VPS35 NDUFV1 HSPA4 RPLP0 CCT8 KALRN CDH2 RTN1 LDHB GNAS DHRS4 RAB3C NAXE PGK1 CD200 PLPP3 PTBP2 ALCAM FARP1 POLDIP3 DLD RHOG RIMS1 ERC2 LAMC1 ATP1A3 ALDH2 ACADL SDHA DKC1 USP5 BSG HNRNPA0 CTNNBL1 SLC2A1 CASKIN1 DDX5 VAPA LUZP1 HOMER1 CA4 HNRNPU BASP1 P4HB PRDX5 PLEC DDX39B ATP5F1C AKR1B1 CPNE6 RPS11 RAB39B NCAM1 SHANK3 HPCAL1 TPT1 WDR47 PTPRA TUBB4A NPTX1 RAE1 HNRNPM CAMK2A RUFY3 ATL1 TFAM BAIAP2 TP53BP1 NCAM2 MMUT EXOC6B CSDE1 APP NHERF1 SLC4A4 CENPV THY1 HDLBP TFRC EPN1 SNAP25 LAMTOR1 COX4I1 FBLL1 CTTN RPL8 EIF4A3 LRP1 GPX4 MYO1B MED23 CDC40 HNRNPD RPRD1A ECHS1 ATP2B2 GRPEL1 TOX4 DNM3 ICAM5 HNRNPL ACSL3 MACROH2A1 CRNKL1 MYH10 SDHB HNRNPA1 PRDX1 DLG3 EIF3A FAM120A LSAMP CLASP1 HDAC2 IST1 ARHGAP26 LRRTM1 PPP1R9B MINK1 SLC25A3 MARK2 PGM1 KHSRP LAMP2 ATP6V0A1 COIL NBEA AHCYL2 EXOC4 PTBP1 ADAR NPTN PYGB EPHA4 EIF3C PAK5 HAPLN1 RPL5 GNAI1 WASF1 KPNB1 AGFG1 HNRNPAB EEF1A2 ATP6V1D CDC73 PLPPR4 FIS1 KIF5C UBA1 DAAM2 SPTBN1 NOP58 STIP1 TPPP DDOST HMOX2 CHD4 SLC25A12 SLC25A4 MACF1 SPATA16 PDE2A MYO6 UBE2N PTGES2 GSK3B PRICKLE2 PPID PRRT2 RBM4 API5 VAMP2 VPS45 TOMM22 MPST RAPGEF2 ARHGEF9 ELMO2 PSIP1 SV2B PRP4K RPS6 CTNNB1 PPP3R1 TLN1 TARDBP NFASC CADM2 ATP6V1H MAOB CCT2 EEF1G GJA1 RHOA RAB6B ANXA7 ACSBG1 RAP1A ATAD1 KTN1 BSN HSP90AA1 GRIA2 SUCLA2 GLTP RPS2 RAP2B NAPG YWHAH GLG1 LAMB2 RAB21 RPL35 NDUFB11 SLC1A2 NCEH1 PLS3 LXN TTN TUSC3 FLOT2 CLTA NDUFV2 RCC1 SEPTIN5 SCAF8 SKP1 DGKZ HACD3 DHX15 TCOF1 USP39 SNRPA1 KHDRBS1 TAGLN3 DLGAP1 ATP8A1 ATP5F1A GRIA1 GNB1 HSP90AB1 CDC42BPB SNRNP70 MYBBP1A NKRF RPL7 GNAO1 SFPQ SEMA7A SMC3 SLC12A2 PSAT1 KRAS INTS4 SSRP1 OGDH TRIM28 PRDX3 AP2A1 RPL14 EEF1A1 MSI2 ST13 SF3A1 TUFM STK25 SEPTIN11 BTBD8 CCT4 YWHAB CAPZB XRN2 CLU DPP6 RTN4 SPECC1 DUSP3 SUCLG1 ZBTB20 RPL13A SRI OXCT1 ARSB RAB5B STXBP5L SUGP2 RBM25 GNAQ ATP1A1 WDR1 CYFIP2 ENO1 RBM8A HSD17B12 DLAT MSN AK3 TOP1 LDHA LANCL1 FAAH STXBP1 HNRNPF RAP1B MAP2K1 MAPRE1 TNR SMARCD1 MOG MECP2 TPP2 DOCK3 PTBP3 ELAVL2 SRCIN1 DGKE SEPTIN8 SNPH CORO1A NEBL CACNA2D3 NOVA1 CKAP5 IDH3A HK1 PYCR2 TUBA4A DCTN1 CAPRIN1 MYO5A ZC3H14 ENO2 FASN NOP56 SPTAN1 HPRT1 PPP1R10 SRSF3 PRPS1 RPS8 EFTUD2 SYT1 EIF4G1 HP1BP3 STRBP CSNK2A2 RPN2 ECI1 SF3A2 GRIN1 POLR2G GHITM SYNJ1 RING1 SYP ZC3H11A DOCK9 GLOD4 ADD1 ACAT1 LGI1 CBX5 PALM WBP11 ELAVL1 TMOD1 ARHGAP21 HSPA2 SIN3A UCHL1 GLO1 DHX9 COTL1 GFAP RAB2A TOLLIP GTPBP4 KCTD12 NDRG3 ACTB L1CAM MTFR1L CACNB4 SLC1A3 TNIK AFDN LAMP1 RAB10 RHOT1 NDUFS2 H4C1 HSPH1 SUN2 SF3B3 THYN1 MYH11 MARK4 IDH3G RHOB RPS3 GTF2I LRRC59 UGGT1 NPTXR POLR2C RAB14 MAP1B PPP2R1A RAB18 SRSF4 SF3B1 PREPL FGB PRPF8 SYNGAP1 PRNP CDK17 ATP6V1C1 CHCHD3 SFN YWHAG EXOC7 KIF1A SNAP91 RBM39 PC VTI1B ACOT7 KCNAB2 CLIP2 ETFA SRPRB ABCE1 QKI HDGFL3 BAZ1B MYH9 TUBA1B CELF2 CMAS NCOA5 SLC25A23 AGPAT3 RAB5C IK NCALD DPF2 RPS10 ACTN1 ABI1 SEPTIN6 DNAJA1 PURB OPA1 FKBP3 PHB1 OGT RALY PRKAR1A MTX1 STX1B ABCB7 PDPK1 DENR SMARCA2 TECR HSD17B4 UQCRC2 ACSL6 NTM PPIB TUBB4B NONO NUP98 TF U2AF2 DDB1 NDUFS1 AHCTF1 RAB3D ABLIM1 PLP1 RDX PTGES3 SLC25A11 MBP HSDL1 CANX DCLK2 GDAP1 CTNNA2 ELAVL3 DDX50 FMNL2 HSD17B10 PACS1 SIPA1L1 HSPA9 GABBR1 ARHGDIA NAPA SRSF7 TIMM44 GNB2 CALB2 ATP6V0D1 EIF2S2 PITPNA POGZ MAP4 IARS2 ACTG1 THRAP3 LRPAP1 HSPD1 MTA1 ARPC1A RPL23A TBC1D10B ALDOA AUH LMNB1 GAR1 ARPC2 RPL17 SEC23A TMED9 SBF1 UQCRFS1 GRB2 WDR5 ABCF2 TRIP12 DOCK1 ATP6V1B2 SSR1 EXOC5 SFXN5 CPM ALDH5A1 PPP2CB ACO2 YWHAE POR STX1A DDX21 MTARC2 PHYHIPL DNM1 RBBP4 NRXN1 TMEM214 CNTNAP1 OMG DNM1L CTBP1 VCP SLC3A2 USP9X CDKN2AIP MARK1 MAOA CELF1 PFKL FECH ATP2A2 SNW1 HYOU1 NCS1 SH3GL2 ARHGAP39 CFL2 CST3 REEP2 TMPO PHGDH CCT6A PABPC1 PDIA6 TST ALDOC CAVIN1 IMMT EEF1B2 ETFB FARSB HSPG2 SLC17A7 HNRNPDL MATR3 CNTN1 PDXK SMARCB1 SCAMP1 DPYSL2 SYNE1 SLC32A1 TUBB VDAC2 PRKCB VIM SYNPR ARPC3 NEFM AFG3L2 HPCAL4 PKM PFKM DDX17 RAB8B NIPSNAP2 RPS23 AGRN RBM26 SLC27A1 GPD2 PRXL2A DGKB ANKS1B AHCYL1 MAP2 H1-2 GPC4 HSP90B1 RAB3A PDE1A CKB IQGAP2 RPS17 MACROH2A2 SNTA1 SLC6A11 SMC1A HNRNPC DNAJB1 TBL1XR1 PRPF6 VSNL1 PSD3 DMXL2 DOCK4 SLTM GSN CSRP1 CPE RPL24 ANK2 MTCH1 PARP1 UPF1 DYNC1H1 SLC12A5 HNRNPLL PSMD11 AKR1A1 CTNNA1 EFHD2 EFR3A SPR EIF3L UNC13A ATP6V1A SV2A HNRNPK SYN1 RAD21 CPSF7 SYNCRIP CAMK2D CAB39 PDIA3 THEM4 PRDX6 CPSF6 ACIN1 LETM1 DAZAP1 EWSR1 GAD1 AKAP5 SCN2B CADPS SHANK2 ATP1B2 CUL3 PPIA TKT YARS1 CKAP4 EPB41L1 HPCA MAPT NOP2 RAB1A MPP2 RPS25 MYO1D SCAI CPNE7 MORF4L1 MBD3 PSPC1 DLG2 ABAT RAB7A TMX2 RPL18 PCLO GPM6A ATP5PD GAPDH SON POLR2A RTN3 SNX12 PTP4A1 PICALM LRRC57 SORBS2 PPP2CA NAPB YTHDF3 FSCN1 SRRT QDPR SLC25A13 TAOK2 RACK1 DHRS1 H1-5 PGAM1 NCBP1 GNA12 PLXNA1 CTNND2 ARPC4 DRG1 H1-4 PHYHIP CNRIP1 SLC4A10 STAG1 PDHB PA2G4 ILK GSTM1 TENM2 SET DLG4 BCLAF1 SRSF5 HMGB1 RPL10A EXOC8 LIG3 TALDO1 ARL6IP5 HSPA4L EXOC2 ALG2 DST HEPACAM RAB5A ACSF2 NECAP1 KCTD16 RAPGEF4 ACSL1 CHTOP EIF2S1 VDAC1 NPEPPS NEGR1 SCAMP5 CACNA2D1 ACLY GPI CORO2B MIA3 DNAJC5 ME1 TMX4 PPP1CA BRD4 GRM5 ATP5F1B FBXO41 PACSIN1 PDS5B SAFB RASGRP1 GNAI2 IDH2 RAB1B LMTK3 ELFN2 PRDX2 EHD3 LY6H NPM1 INA TOR1AIP1 PRPF4 CAPN5 MARCKS ARF5 BIN1 NRCAM GPRIN1 VCL VDAC3 SLC6A1 TCF4 COXFA4 NUCLEOLIN MTA2 CRMP1 RAB8A MAP2K4 MAG RFTN1 IPO5 RANBP2 SF3A3 RPS3A RPN1 CFL1 FXYD6 DLGAP4 RUVBL2 GDPD1 TCP1 CYC1 RPL12 RBMX PLRG1 RBBP7 CCT7 HSPA12A ADD2 DDX6 EZR ABCD3 NEFH ARHGEF2 LIMD2 SOD2 MAPK8IP3 PCBP3 PCK2 EIF4B MYO18A ARHGAP44 NTRK3 ANXA5 NDUFA10 SUPT16H ADCY9 ANXA6 RPL7A SUPT6H RUVBL1 MAPRE3 VPS29 SACM1L KIAA1671 SNX27 NTRK2 PURA MT-CO2 OCIAD2 SDHC LMNB2 NNT FAM120B GRIN2A TRIM3 GLYR1 CYB5R3 PLXNA2 GDA RAB33B NME2 WDR7 SLC6A17 WDR37 RPH3A PTPRD SMU1 LONP1 AP2B1 SEC22B CNKSR2 CSTF3 LRRC4B MAPK1 ANXA11 MX1 TCERG1 RRBP1 LRPPRC BCAS1 SFXN3 STMN1 SPIN1 SERBP1 GSTM5 CYCS CNTNAP2 GOT2 CPLX2 EIF4A1 ALDH6A1 BDH1 OTUB1 VAPB GPD1 DCLK1 PTPRJ RAB12 UBAP2L IQSEC1 UQCRC1 DIP2B HNRNPH1 AGAP2 CLTB C2CD2L ACTN4 SORBS1 RCC2 OXR1 TLN2 AP3B2 CDKL5 NT5DC3 PALM2AKAP2 PRKCSH ACTR3 GLUD1 CFAP20 PARK7 CAMK2G ILF3 CD9 FBL SMARCD3 DNAJA2 KLC2 ABLIM2 CADM1 ETFDH ASS1 RASAL1 HNRNPH2 BRD3 DMTN ACTR1B RPL11 H1-0 EEA1 RASA3 SRSF1 CAMSAP3 AP2A2 SLC25A5 CDC42 FLYWCH1 PDIA4 H1-3 DOCK10 MRPL12 SNX3 JUP SSB MRAS PSD PTK2B PSAP CALR PTPRS EPB41L3 TUBB2A PHB2 MAP6 SYNPO RBMXL1 ATP5PO GAS7 MAP1A TUBB3 CNTN2 PEBP1 PRKCE CNP TMOD2 STAG2 SEC61A2 REEP5 ABR PRPF19 NDRG4 NAT10 NDUFB9 PRPF38A FUBP1 OLA1 YWHAZ FXR1 GABBR2 ABHD6 ALB WDR82 ACTN2 DYNC1LI1 OAT SIRPA CDC5L FLOT1 HADHB PFKP CHAMP1 CHERP CDK5 ZFR NOMO1 UBE2O INTS10 ANXA2 SMARCA5 ME3 SCN9A CAMKV THOC2 DLGAP2 ACTR2 TSLIG3B SEPTIN3 LEMD3 TCF20 PLCB1 RASGRF1 ERGIC1 RBBP5 VAMP1 YLPM1 CTSD PITPNM2 LINGO1 RPL27 DBN1 CAP1 NEO1 CYP46A1 FAM120C PNN IQSEC2 TOMM70 TJP2 SMCHD1 FYTTD1 TRA2B PAFAH1B1 SMARCC2 CHCHD6 AARS1 TAOK1 NCDN MTA3 DNAJC6 SART1 DNAJB6 CPNE4 SEPTIN7 ARMC10 CACNG8 ESYT2 RPS4X KLC1 HSPA5 HNRNPA3 ATP1B1 ILF2 BCL11B CRYM WIPF3 CIBAR2 PCBP1 ACAD9 GNA11 DCTN2 OCIAD1 YWHAQ AP1B1 FUS MFAP1 RAC1 CAND1 DNAJC9 FH ZMYND11 SARNP GDI1 RAP2A RALYL BUB3 KIF2A ZNF512 OLFM1 RPL6 TRAP1 DDX1 PCBP2 TSPAN2 LZTS3 GRIN2B ANK3 MAP7D2 PRKAR2A PPFIA2 ERP29 CHL1 NXF1 CAMK2B CCT5 SLC8A1 ANPEP CAPZA2 ADNP ITM2B EXOC3 CD81 CPNE2 CSNK1D HNRNPUL2 TPRG1L ATP5PB HCFC1 SYN2 NRXN3 GPD1L RPL3 SND1 CPSF1 MAP9 SNRPA COQ9 RPS7 GNAZ PHF2 G3BP2 TENM4 NUDT21 RPS13 PUF60 HSPA8 RPS19 GLS SPTB YBX1 AP2M1 PRKCG RPL18A CBR1 GATAD2B RAB35 AGK ABHD12 SCN2A DLGAP3 EXOC1 ROCK2 INTS6 ATP6V1E1 NCKAP1 CA2 PLXNA4 ADAM23 UBTF NDUFA12 ARID1A PPP3CA SMARCA4 GDI2 DNM2 ACADSB CSNK1A1 PPIL1 SORT1 PGAM5 CLASP2 RALA PAK1 ARL8A SEPTIN9 HNRNPA2B1 SHANK1 MYEF2 DDX18 TMED10 ACADVL
Column: mmc2.xlsx-TgCRND8_P113-Unnamed_2
Caption: Supplemental Table S1

Genes (804): GDI1 SPTBN1 SF3B3 HNRNPAB RHOT1 PLEC RPLP0 GDPD1 RPL23A DNM1 PSD3 ACTC1 HSPA4 SLC25A12 HDGFL3 ATP5ME ACAD9 ATP2A2 NRXN3 IMMT ARMC10 PLXNA4 VCL PLPP3 HNRNPA0 SNAP25 EEF2 GAP43 MYO5A SSRP1 SYNGAP1 SSR1 NPEPPS ALDOC ADNP UQCRC2 SPATA16 SERBP1 MRAS PCBP2 ARHGAP39 NUCLEOLIN RAB14 PDIA4 RBM25 UCHL1 ANK3 NME1 GLS HNRNPA3 ABLIM2 PPP1CA LEMD3 MAP1LC3A PPP3R1 OXCT1 DIRAS2 CACNB1 KIF2A ACTR2 NEGR1 ACAT1 AP1B1 ATP1B2 SFXN5 EIF3A CPNE6 INA ACTG1 SLC1A2 TJP1 NOP58 OGDH MACROH2A1 UQCRB RPL7 TOMM70 SYNJ1 PABPC1 MYL6 RPL13A KHSRP VCP PGM2L1 RBMXL1 SMC3 RACK1 GDI2 LMNB1 BASP1 NONO SNX27 NEFH PGAM1 ATP6V0D1 CNKSR2 SEPTIN3 HPCAL4 NSF ARID1A SF3A1 RIMS1 SLC17A7 PRKCA RAB1A TIMM44 SF3B1 PTPRS OPA1 AMPH PRDX1 MARCHF2 TUFM NCOA5 CNTNAP1 SEPTIN7 ETFA MSN SNU13 NME2 ACSL1 SLC6A17 IDH3G GNAO1 NUDT21 DYNC1H1 TMEM65 ELAVL2 SH3GL2 PRKACA PRPF8 NAPB YWHAH AKAP5 LRRC57 SDHA ALDH6A1 LAMP1 AHCY VSNL1 DLG3 KIF5C ABAT ACTR3 SNRNP200 RPH3A GNB1 HDAC2 DNM1L HPCA PPID LDHB PRKCG DLG2 BSN RAC1 CS RBM39 HOMER1 RBBP4 CKAP5 GRIA2 JUP CNTNAP2 AP2A1 GLYR1 GDA PCLO FASN ATL1 ARPC2 PRKCB VPS29 SLC6A11 NTRK2 HNRNPA2B1 BIN1 CTSD VAPB POGZ NAPG DCTN2 EEF1B2 CACNA2D1 ATP5PO SF3A3 SCAI DHX9 RAB3A PTBP2 STMN2 NPTN NPTX1 GRB2 CLTA IQSEC2 UBE2N MDH2 NBEA YARS1 MYBBP1A SLC6A1 HSPA5 RPS8 DNAJC9 RCC2 ALDH2 P4HB OXR1 L1CAM DOCK9 FUBP1 HPCAL1 SYNCRIP HSP90AB1 CPSF2 SYP TKT LETM1 SNAP91 THY1 CLASP2 TIAL1 EPHA4 OAT GNAQ AP2M1 SMARCC2 H1-3 TLN2 PFKM STRBP DNAJA2 SLC8A1 ECHS1 PDS5B DLGAP1 IK ACSL6 RBMX SPTAN1 TUBB2B WASF1 HCFC1 ELAVL3 PPP1CB CCT4 SND1 GPD2 COQ9 TF VAMP2 EXOC3 ADCY9 LGI1 CORO1A EEF1A1 GSTP1 CPLX2 SAFB ATP6V1B2 SF3B6 MTA2 RAB2A CTNNB1 CAMK2D CMAS MAPK1 RAB6A SLC25A3 PSPC1 GPD1L RAB6B ACLY FAAH CCT6A NPTXR CTTN TOP2B LINGO1 GABBR1 PGRMC1 RUVBL2 EXOC5 CNR1 RAB5B RAPGEF2 ELMO2 YLPM1 MAP1LC3B MATR3 RDX SDHB MAP4 CCT5 MARK2 PRPF19 RPS16 LMNA SNCA ATP1A2 DDB1 RPL7A SLC4A4 ALCAM SNW1 TUBB4A FUS SYNE1 UPF1 RPL11 MBP NRCAM TAGLN3 PNN GPM6A PLXNA1 CAVIN1 CAPZA2 ANXA11 UGGT1 TALDO1 CELF2 H4C1 RAB3D FYTTD1 MDH1 LY6H PURA HSP90B1 PTBP1 SUCLA2 TPPP KALRN WDR1 DDX39B EIF4A1 SNRPD2 MYH10 MYH9 DCLK1 BSG SHANK2 UNC13A KIF1A CSE1L CLTC FLOT1 CPE ERC2 CHTOP APMAP SYN2 GAD1 TMOD2 SCAMP1 SKP1 DPYSL2 DNAJA1 HSPA9 UBE2O RIDA TPI1 RPL12 SV2A RTN3 BCAS1 SIRPA DCTN1 CFL1 TRAP1 MINK1 CNTN1 HNRNPC PPP1R9B SF1 PACSIN1 RPL4 SARNP HK1 CCT7 HP1BP3 LRRC7 ATP5F1B PPA1 PBRM1 RPL34 TNR DMXL2 GATAD2B RANGAP1 GPI CENPV NDUFS4 CAP1 NT5DC3 YWHAQ YWHAZ RPRD1A NDUFB11 FIP1L1 GRIA1 RAB3C NAPA NEFM ILF2 NDRG2 CNP GRIN2A U2AF2 STXBP5L GJA1 CA2 YWHAB ZNF326 ANKS1B PAFAH1B1 PDHB HNRNPM SYN1 RTN4 ADD1 ATP2B2 HSPH1 SLC25A4 SMARCA4 PFKP LRRC59 RBM8A ATP5F1A ENO1 CD47 CHD4 NOP56 SV2B RAB5C GSK3B RAB39B MAOB CRYM NHERF1 SEPTIN11 SYNPO TUBB3 GPD1 GPM6B OLA1 GLUD1 IDH3A SNRPA EZR GFAP SMU1 RAB12 GSTM1 TLN1 RTN1 DPP6 CAPZB H1-4 COA3 MECP2 FLNA ERLIN2 ALDH5A1 PHGDH SSB ACADVL STX1B TRIM28 PHB1 DLAT AP2A2 ATP6V1A VPS35 ATL2 NCALD GPRIN1 API5 NCAM2 SLC2A1 CISD1 LSAMP ZFR MPC2 RAB3B ERP29 CAND1 KCNA1 PRDX3 MYO6 RRBP1 DDX17 NXF1 EEF1A2 CPSF6 NTM HDLBP RANBP2 NCKAP1 SLC25A11 NDUFA12 SMARCA5 LDHA HNRNPK MYEF2 ANXA2 CACNB4 KHDRBS3 HNRNPD DLG4 SMCHD1 ROCK2 SLC1A3 CAMK2B H1-0 HNRNPDL ETFB PPIA SUPT16H SMARCD1 VDAC3 BUB3 PGM1 RALY MARCKS PRKCE CDH2 RAB10 CTNNA1 SORBS2 NRXN1 CANX HNRNPUL2 ASTN1 OGT CD81 HSP90AA1 SRGAP3 GNAI1 DST ATP5F1C NDRG4 RPLP1 AP3D1 PKM TMPO SYT1 CYCS EPHX1 CDC42BPB ACTB HNRNPL UQCRC1 HSPD1 STX1A IQSEC1 SPTB SORL1 CPNE4 COX5B ILF3 GRIN2B VPS45 PACS1 NCAM1 RPS9 AGAP2 TCERG1 PPP2R1A PPIB CYFIP2 PUF60 SLC12A5 TP53BP1 SLC2A3 RPLP2 NOVA1 EIF4G3 ATP6V1E1 RAB18 SRC EFTUD2 ACTN1 HPRT1 MAP2 ZNF512 ABR GLUL PTK2B HSPA12A PYGB AHCYL1 TCOF1 DDX1 SLC25A13 THRAP3 RAP1A GTF2I FBL SLTM RYR2 YWHAE SLC4A10 MYO1D USP9X SCP2 APEX1 SLC3A2 ELAVL1 CALM1 UBA1 CLU NCDN HNRNPU NDUFA7 GNAI2 PRKACB SLC25A5 MTCH1 CADPS PAK1 CAMK2G VDAC1 NDUFA10 CPNE7 NDUFS1 RPL23 ANK2 ALB PRDX5 DLGAP4 COX4I1 MAPT FH TARDBP ATP6V0A1 SYNPR ARPC1A HNRNPA1 CASKIN1 LRPPRC SOD2 MAP1A RPL5 DBN1 HNRNPH1 MT-CO2 RAB7A PRNP GOT2 VAPA CAPRIN1 DIP2B ALDOA CACNA2D3 AP3B2 ATP8A1 GRM5 TOMM22 RAB1B SMARCA2 ACSBG1 CAMKV TUBB4B PLRG1 HYOU1 HSPE1 RHOB SMC1A PLXNA2 KIT KTN1 EXOC7 MAP1B CNTN2 PEA15 CSNK2A1 MACF1 ATP5PB FIS1 PFN2 SCN2A WDR7 EEA1 PLCB1 YWHAG CSNK1A1 DLD SLC25A22 NFASC GRPEL1 G3BP2 SLC12A2 CYB5R3 EIF4A3 TUBA4A SFPQ ACO2 PRDX6 CLIP2 KCNAB2 QDPR H1-2 ATP1A1 HADHB ETFDH TCP1 KHDRBS1 ICAM5 NCS1 SUCLG1 CDC42 PRDX2 MMUT PLP1 PRXL2A RBM26 SUGP2 UBE2L3 ANXA6 SNRPD3 ATP6V1C1 NDUFS2 RPS13 PSIP1 ACIN1 ENO2 CCT8 GSTM5 MAP6 PC CKB DYNC1LI1 CTNNA2 TUBB2A PDIA3 CAMK2A NDUFV1 SNX3 HSPA8 TUBA1B LUC7L3 GAPDH RUVBL1 KPNB1 RPS19 PHB2 ATP1B1 PCBP1 RPL6 BAIAP2 THOC2 PICALM SRCIN1 TOP1 CHL1 PALM GRIN1 SIPA1L1 NEFL MAPRE3 DDAH1 SEPTIN9 PLPPR4 PHYHIPL ARL8A PEBP1 CCT2 PRPS1 PPP3CA AP2B1 PARK7 CALR GOT1 DNAJC6 POR VIM RPS2 ATP1A3 DDX5 SON PGK1 MTA1 NUP210 RPS3 DHX15 SEPTIN5 LMNB2 SNRNP70 ABI1 VDAC2 GNAZ CDC5L GLG1 MAP2K1 STXBP1 RAB5A NDUFA6 RPN1 DDX21 STIP1 COXFA4 HADHA
Column: mmc2.xlsx-TgCRND8_P285-Unnamed_2
Caption: Supplemental Table S1

Genes (689): MARCHF2 DDX39B CTSD BRD2 PFN2 MTA2 NOVA1 SF3B1 ATP6V1B2 CCT8 MAPT P4HB SCN9A RBM26 ANXA6 NPEPPS TARDBP GHITM MAP2 NCAM2 ACOT7 ATP5F1C STX1A LMNB2 VPS35 CALR DYNLL2 EEF1G LRPPRC ARHGAP35 GNB1 ATP1A1 H1-5 DLGAP4 PLXND1 PTBP1 INA HSP90B1 TRRAP PCBP2 PRDX1 SOD2 CYP46A1 TLN2 AP2A2 LRRC7 PRXL2A RBBP4 VCP MPC2 PPP1CB GNAO1 GOT2 DNAJC6 GDI2 SF3B5 SLC12A5 ABAT RPH3A MBP HSP90AB1 THRAP3 SLC2A1 NT5DC3 NAPG SV2A RALA MECP2 DDX17 HNRNPA1 VPS29 DDB1 PRDX3 CAMK2B SCN8A SON UBE2V2 GPM6B SNAP91 NEFM SYNGAP1 RUVBL1 ETFB SLC25A5 DIP2B PGAM1 HNRNPL NRCAM HSPA12A COX4I1 CORO1A PHPT1 DLG2 TCOF1 CDH2 TRIO LAMC1 STAG1 NDUFS2 GPRIN1 BCAS1 RBM8A CCT4 AP2B1 ATP6V1H NPM1 GJA1 TUBB4A GLG1 RIMS1 NONO PRPF19 RPL4 KIF5C PDXK PRDX5 PSPC1 ATP1B2 DLGAP2 SIN3A MRAS MICOS13 DPP6 SV2B PCBP1 GAPDH NDUFS1 CDC42BPB CA4 DPP10 SSB CADPS AP3D1 SYT1 RPL11 SMC3 AKAP5 NDUFA13 ACTN1 RBM39 RBMX TPPP CS NSF NCAM1 RAB1A CNTN2 VAMP1 PCLO THY1 CTNNA2 CADM2 MAP2K1 GLUL ALCAM OCIAD2 RPS11 CACNB4 ANKS1B GPI NDRG2 IDH3G DBN1 STXBP5L PTPRJ CISD1 TJP2 ACOT13 MACF1 SFPQ PTPRA RTN4 POGZ ARHGAP32 PEBP1 CNTNAP2 LGI1 SLC8A1 NTRK2 SMARCA2 SPTAN1 RAB3A GABRA1 SDHA FUS NDUFA9 SDHD SMU1 VIM ABLIM1 UBA1 PC CAMKV SLC25A13 PABPC1 OPA1 HADHA POR RPS19 GRIA2 GRB2 CNTN1 UBE2N CISD2 IDH3A FARP1 ELAVL3 DCLK1 AP2A1 ALB FTH1 TALDO1 RTN3 LRRC57 SCN2A BSN RDX GSTM5 RPL10A AHCY RAB3C KHDRBS1 MARK1 YWHAG PLXNA2 GABARAPL2 ENO1 NCALD TRA2B SRCIN1 ATP1B1 CIT PPP2R1A RPN1 RAB10 ANXA2 RANBP2 HNRNPC RAB2A ATP5F1B ATP6V0A1 MACROH2A2 SLC25A12 CACNA2D1 ILF3 VDAC1 MINK1 BAZ1B NOP56 HSP90AA1 SF3A1 MATR3 EIF4A3 NDUFB4 ATP2A2 HDGFL3 STXBP1 GAD1 API5 PSMD11 USP9X GNAQ MAP1B NBEA PYGB CAMK2G ATP6V1G2 SYN2 SYNJ1 ACO2 SNAP25 EIF4G3 PDS5B MT-CO2 NUDT21 SARNP MYH11 PLCB1 CD47 DYNC1H1 DNAJC5 ALDH2 HNRNPU PRKCB COX6C NME1 TOP2B ATL1 RAPGEF2 ATP6V1E1 VAPB MDH2 RHOB GLYR1 SMC1A GSTM1 H1-3 ILF2 SLC3A2 BUB3 GLS GNAI1 DDX1 STRBP EZR MYO5A KHDRBS3 CLASP1 CDK5 GPD1L MSN DNM1L CYFIP2 OXCT1 RPS2 EIF4E RAB14 RAC1 RAB8A MARCKS RAP1B RAB6A H1-0 SMCHD1 CD200 YWHAB SRSF1 ERC2 SUGP2 DNM1 NEFL TNIK SMARCC2 MAPRE3 CKB GAP43 CHD4 ATP1A3 RPL23 SRI CNTNAP1 ARPC5L ACSL1 AP3B2 TNR DST ADCY9 RRBP1 KCNAB2 DNAJA1 MYH10 ATP5MG PRKCG NAPB CMAS SEPTIN8 GNAI2 PARK7 SMARCA5 PFKM CAP1 FGF12 COXFA4 MAP1LC3A TUFM TPI1 CNP PGRMC1 ATP5F1A ATP6V1A STMN1 GDI1 CAB39 MYO6 NDUFS4 CELF2 VAMP2 COX5B MARK2 SEPTIN7 HPRT1 SLC12A2 OXR1 SLC25A3 GNB2 U2SURP BAIAP2 SND1 HSPE1 DIRAS2 KPNB1 UNC13A NCDN PAK1 NDUFA6 ANK2 H1-4 NDUFA12 ALDH5A1 COX6B1 ABI1 UCHL1 AMPH DNM3 HSPA9 DLGAP1 NPTN MYL6 RAB6B RALY RPS3 RPL23A ALDOC CPLX2 HSPH1 PALM MAPK1 YWHAZ ANK3 HSPA5 SNCB CCT6A TOMM70 MYEF2 GNA11 SUCLG1 ZFR GPD2 RPS3A SEPTIN9 EEF1A1 DLG4 NAPA LDHA SYNCRIP ARID1A AP2M1 YWHAE PPID LRP1 PRRT2 SYP SF3B3 SLC1A2 SLC4A4 RPL7 HNRNPD SNW1 PGK1 YWHAQ CCT7 MDH1 HOMER1 ATP1A2 ARHGAP5 ELAVL2 GRIA3 NDUFV2 SLC25A11 KCNA2 UQCRC2 PACSIN1 CASKIN1 GRIN1 PPIA HNRNPM IDH2 WDR37 TUBB4B TKT TMED10 H4C1 ELAVL1 GPM6A NUCLEOLIN DCTN1 NCS1 SUPT16H GSTA4 SLC6A17 GLUD1 DMXL2 PDIA3 CANX SNRPD3 YWHAH PRNP MACROH2A1 GFAP THOC2 WDR7 TAGLN3 EFTUD2 PPP3CA TPP2 HSPA8 DPYSL2 PDHB PCMT1 SRC CCT2 SEPTIN5 NME2 ISCA1 CSE1L HADHB VSNL1 CA2 PLEC PPP1CA CAMK2A SDHB HK1 TIAL1 MT-CO1 TSPAN7 NRXN3 SCAMP1 MAP4 HNRNPDL ITPR1 HP1BP3 EEA1 RAB7A ATP5ME CAND1 MYH9 PKM PACS1 CLASP2 ZNF512 CKAP5 FBL CTNNB1 PGM1 DCTN2 SLC25A4 SNRNP200 SUCLA2 TUBA4A RTN1 FASN TUBB3 PPIB ENO2 HDLBP SCP2 KTN1 ADNP HNRNPK GOT1 HNRNPA3 HNRNPAB SHANK2 EIF4A1 DYNC1LI1 TCERG1 ALDOA PFKP PGM2L1 TOP1 L1CAM TJP1 VDAC2 HNRNPUL2 EWSR1 SNX3 MYBBP1A HNRNPH1 CAVIN1 GPR158 SNCA STX1B NDUFS6 PRKCE HNRNPA0 PRP4K ADD1 CLIP2 TUBB2A SYN1 MAP6 ACLY MTPN PSIP1 HCFC1 PLXNA4 RPL14 NDUFB5 CHTOP BRD3 POLR2A DDX5 SEPTIN11 LDHB ACSL6 DLD NEFH PSD3 EEF1A2 ATP5PB SLTM ACTB ATP6V0D1 PAFAH1B1 LMNA DLG3 ATP6V1C1 GRIN2A UQCRC1 CPSF1 SORBS2 SYMPK HNRNPA2B1 PLP1 UQCRB SLC4A10 BTBD8 H1-2 SAFB ACIN1 MAPRE1 RBMXL1 DHX9 RAB18 NDUFA10 LMNB1 ARPC1A GRIN2B SRSF5 EPB41L3 CYB5R3 ATP2B2 TP53BP1 RPL13A RAB1B SEPTIN3 GNAS CLTC NCKAP1 APP AHCYL1 PRPF8 SH3GL2 FH VAPA DDX21 TRIM28 KIF1A NRXN1 RBBP7 SPTBN1 HSPA4 RPS16 HSPD1 SMARCA4 ADAR PRKACA ARL8A ATP5PO PTBP2 RPS7 AKR1A1 NCEH1 HYOU1 ETFA BASP1 CD81 CYCS CADM3 TUBB ROCK2 ACTG1 CFL1 RUVBL2 TUBA1B ATP6V1G1 PRDX6 RPL31 FUBP1 OTUB1 RAB3B MAP1A RAB3D ARPC2 PRDX2 EEF2 IQSEC2 ACAT1
Column: mmc2.xlsx-APP-NLF_P186-Unnamed_2
Caption: Supplemental Table S1

Genes (687): SNAP25 UPF1 ATP6V1B2 PRNP CNTN2 HSPA4 MACF1 UNC13A SPTBN1 CAPNS1 PKM CDC42 NDUFS6 RAB6B GOT2 CANX GRIN2B NCAM1 RIMS1 GSTM5 CAND1 PLP1 GRPEL1 GSTM1 HPCAL1 ATP1A2 ILF2 CCT4 SF3B3 SLC6A11 PFN2 DNAJA2 DLG4 SMARCA4 SLC25A4 BAZ1B HNRNPAB U2AF1 AP2M1 NAPB RBM25 CISD1 OXR1 GRIA3 FIS1 ITPR1 ANKS1B RPN2 HK1 RPL17 RPL4 CDC5L PPP2R1A SEPTIN9 SNRNP200 H1-4 SYNCRIP SOD2 NCDN HSP90AA1 RAB1A ARHGEF2 SAFB PGK1 PTGES2 DPYSL2 CNTN1 PARK7 ARPC1A ATP6V1A PDIA3 PFKP NBEA RAP2A CTNNA2 PRDX1 TAGLN3 ANK2 GNAI1 RPLP0 PPP1CB SLC6A1 DNM1 MAPK1 CNTNAP1 MYBBP1A PRPF19 NFASC CLASP2 STXBP5L MARK2 GFAP ANK3 RAN ALDOC DCLK1 MSN SLC4A10 RTN1 NOP56 ACTG1 PRKCE TRIM28 ATP6V1H MATR3 SCN2A SLC2A1 DTNA SCN9A CELF2 ERC2 SOD1 RHOB RAB18 GOT1 VAPA GNB1 RAB3C NEFL CAMK2B FLOT1 UQCRB CTNND1 NDUFS2 RPH3A SLC25A22 H4C1 DLG3 SMARCA2 L1CAM CALM1 OMG MAP1B RPL11 GRB2 PTPRD POLR2A NAXE HCFC1 ACOT7 SLC25A5 PAK1 GDI1 PRDX3 NDUFV1 CAMK2G H1-3 RIDA FLOT2 CTNNA1 PYGB PTBP2 ACAT1 DDX17 COX6C GRIA2 MDH2 ATP2A2 RPS9 YWHAB SEPTIN5 AAK1 RAPGEF2 CDC42BPB UQCRC2 CASKIN1 ATP1B1 CNP DYNC1H1 KCNAB2 RPS19 TKT SF3A1 LDHA FH OXCT1 CCT8 ILF3 MDH1 ECI1 CAPZA2 VDAC2 SBF1 SYP HNRNPD HNRNPK MAP6 STXBP1 HNRNPU COX5A TUFM GLYR1 HNRNPC TJP1 HSPD1 HSPA9 PRKCG CADM3 MAP2K1 CHL1 PSIP1 DOCK3 SMARCA5 ATP5F1C PCBP1 VCP NEGR1 INA HADHB RAB5C SIPA1L1 RBBP4 SPTAN1 SEPTIN6 PPP1R9B NDUFB5 NUDT21 PEBP1 THOC2 TRIM2 CD81 MRAS YWHAE SMC1A IDH2 ETFB GPRIN1 TUBB MAP1LC3A HNRNPL ACTR1B PNN POR RAB10 SYNGAP1 PRDX6 ABAT UBA1 EEF1A2 DMXL2 RACK1 PPP1R35 NPEPPS ACSL1 CKAP5 ACOT13 ADCY9 CD200 TLN1 CORO1A ATP5ME HMGB1 ATP5PD HNRNPDL ALCAM SNW1 HOMER1 SSRP1 SYNJ1 IDH3A LAMB2 PRKACA DDB1 TARDBP GLS DBN1 GABRA1 PDS5B NDUFA8 FASN YWHAH SFPQ MYEF2 SUCLG1 QDPR ROCK2 PLXNA4 SH3GL2 VSNL1 OLA1 RAB5B SON PAFAH1B1 CALR SNAP91 TUBA1B ATP5MJ ALDH2 PTBP1 CIT AP2A2 TCF20 VDAC3 RANGAP1 RPS25 LDHB OAT NRXN1 EIF4G1 MARCKS TOP1 COX6B1 SLC25A13 RRBP1 NDUFA12 NUCLEOLIN ECHS1 EPB41L3 MBP PCLO CIRBP DNM1L TOP2B HADHA SLC25A12 RPL23A RPL10A FKBP3 OGDH RPS13 HSPA8 LAMC1 ATP6V0D1 PCBP2 EEA1 ADD1 NEFH CAMKV RPL7A DPP10 MPC2 RPN1 MYO1D TUBA4A ATP6V0A1 NCKAP1 SYNE1 NTM SHANK1 NONO YWHAQ PSD3 YLPM1 SRCIN1 GPI PPIA ATP2B2 CS HNRNPA1 PPIB SND1 CMAS NUP210 GJA1 NSF ATP1A1 RAB4B RPLP2 ATL1 NME2 NDUFA10 ST13 HSP90B1 TRIO BSN TPPP CAP1 RBMX RANBP2 NME1 AFDN RPL7 CSRP1 SDHC CSNK2A1 NDUFV2 UCHL1 NRCAM PC MAG MYH10 NAPG PRDX5 LRRC7 NCEH1 SLC12A5 RAB14 ACTB SLC3A2 DYNLL2 NCAM2 UGGT1 ARID1A DHX9 DOCK9 CAMK2D SEPTIN3 CAMK2A GPM6A NDUFB10 MAP1LC3B ARHGAP32 ATP5F1A RTN3 NDUFS1 DNAJA1 ERLIN2 MTA1 LMNB2 CPD RAB1B SYNPO RAB3A IMMT ATP1B2 PACSIN1 BCAS1 SORBS2 ALB TNIK STX1B ANXA2 ACSL6 RPS2 CACNB4 SPTB SLC25A11 CTNNB1 PGM2L1 RPL12 HP1BP3 NPTN H1-0 SV2B CADPS ACLY DLAT MYL6 ACO2 PHYHIPL TUBB4B PRDX2 VPS35 TCOF1 ACSBG1 ASS1 HNRNPA0 GRIN1 COX4I1 CEP170 RAPGEF4 ALDOA TFRC AHCYL1 ATP8A1 CCT6A RBM39 PHB2 DIRAS2 SDHA SRC DIP2B ARHGAP35 NDUFA6 CA2 SV2A VIM LETM1 EIF4A1 UBE2N BASP1 TRIM3 ATP5F1B ENO2 ATP6V1C1 CLTC RPL31 ATP1A3 KIF1A ELAVL4 ENO1 RAB2A RAB3D ZFR GNAQ MAPT LGI1 DLGAP1 GPM6B MAP1A TOR1AIP1 EIF4A3 UQCRC1 SLC4A4 GLUL MACROH2A1 GRIN2A POGZ EIF5A SFXN5 GABARAPL2 EEF1G EFTUD2 KPNB1 HEPACAM GPD2 LSAMP PTPRJ ATP5PO CCT7 ABLIM1 THRAP3 GNB2 SLC25A3 SHANK2 PLXNA2 SMARCC2 CAVIN1 RUVBL1 AP2B1 CTSD CLASP1 RPS4X IDH3G NCALD TPI1 RAB5A SF3B1 SYT1 DLG2 G3BP2 EEF1A1 MACROH2A2 SNRPD2 PRKACB PGRMC1 HNRNPUL2 HSPA5 DLD EEF2 ACIN1 GLUD1 DST TMED10 LRRC57 CD47 EIF3A NDRG2 DOCK1 TMOD2 FLNA PACS1 DDX1 HSPA12A MT-CO2 GNAO1 CFL1 PFKM CCT2 DNM3 EHD3 FUBP1 TUBB4A HNRNPM MECP2 SNX3 CYFIP2 OPA1 SYN2 DPP6 LMNA CDH2 RBMXL1 ATP5MG ANXA6 ATP6V1E1 PGAM1 TOMM70 SSB RDX MAP4 ACTN1 MYH11 SEPTIN11 VDAC1 SYN1 HNRNPA3 GAPDH RPS11 AHCY CKB SNRPD3 AP2A1 HSPH1 RPL6 WDR1 SIRPA TUBB2A KHDRBS1 SMCHD1 RAC1 ELAVL3 BCLAF1 NEFM RPS16 PRXL2A RPL3 SEPTIN7 PLCB1 NDUFA9 BAIAP2 CACNA2D1 NDUFS3 SLC1A2 GNAI2 ATP5PB SLC8A1 YWHAG MYO6 HNRNPH1 CYCS TNR TP53BP1 FUS CNTNAP2 GDI2 RTN4 PLEC MARCHF2 MT-CO1 COXFA4 HSPE1 MINK1 MYH9 CHD4 MAPRE3 STX1A RPL13A AMPH SUPT16H SCP2 DNAJC5 HNRNPA2B1 ZNF512 P4HB PDE2A SUCLA2 SCN8A CALB1 IQSEC2 RAB3B PSPC1 HPRT1 VAPB DHX15 RAP1B KHDRBS3 SDHB RAB7A U2AF2 PDHB YWHAZ HSP90AB1 FBL SNCA MAP2 MYO5A DDX39B PRPF8 PPP3CA EZR EIF4G3 RPL35 DCTN2 WDR7 COX5B DDX5 VAMP2 VPS29 USP9X PRKCB UBE2O AKAP5 KHSRP CDK5 RPL18 LRPPRC
Column: mmc2.xlsx-APP-NLF_P548-Unnamed_2
Caption: Supplemental Table S1

Genes (461): SNCA EPB41L3 MYH4 CDK5 NACA NEFM APOA1 SACM1L GPD2 UGGT1 EEF1A1 PPIA MYO5A PCBP1 PYGM RAB7A FABP5 PKM PGM2L1 ERH EEF1A2 H1-4 CCT7 SOD1 SLC25A4 RPS16 SDHA TOMM70 PDXK TUBB4B KPNB1 CALM1 DYNLL2 DPYSL3 CAP1 EIF3A HK1 TUBB3 ANK2 TAGLN3 FLNC YWHAE RAB3D ATP6V1C1 PPP2R1A GSTA4 DDAH1 NDRG1 BCAS1 UBE2N RAB2A GSTM5 PGK1 CANX EIF4G1 ANLN CAPZB LRP1 TCP1 GAPDH MSN DYNC1H1 MAP1B HTT LGALS1 CALR EPHX1 SLC25A5 CSRP1 DDX5 SLC25A12 HNRNPM FGF1 ENO2 IMMT BIN1 PSMD2 RIDA USP9X PLS3 CAPN2 NAPA H1-0 PGM1 CYCS SPR RAB6B HSPA12A GOT2 MAP1A TKT SFPQ DCN CCT5 PITPNA CARS1 NDRG2 EEF2 NBEA ESD LDHA GNAS PRX SEPTIN11 PSIP1 KNG1 DHX9 CKB LTA4H PYGB PHGDH COPA DMXL2 ATP6V1E1 PHPT1 CFL1 VIM CTNNB1 DCTN1 MAP4 TALDO1 ENO1 LDHB MDH1 CNTNAP1 HSPA9 MYO18A WARS1 FABP4 ATP5F1B CS RTN4 PSMA5 CLASP2 BPNT1 ALDH1L1 HP1BP3 CUL3 SRI MAPRE3 HADHA APOA4 EPB41L1 MACROH2A1 PFKM ANXA2 ANK1 POR HPX NCAM1 CAMK2G CALB2 CCT3 VWA5A SNCB GPM6A AKR1A1 VCL EEF1B2 ATXN10 SCP2 RPS13 ATP2B2 LMNA MYO6 LCP1 ACYP2 PFKP HSPE1 CAB39 MDH2 GDI1 PSMA7 ATP5PB NOP56 AHCYL1 TUBB2A KPNA4 SLC32A1 ESYT1 HSP90B1 EEF1G PRXL2A CADPS COX6B1 SLC6A5 MAP2 AP2A1 FGB AKAP12 GJA1 ATP1B1 WDR1 SEPTIN9 P4HB GDI2 TPI1 PRDX6 LXN ACO2 GMPS CA2 ATP5F1C COX4I1 ACTB SLC25A11 MYL1 ALDH1A1 ATL1 PRKACA RPH3A PRPF8 LAP3 LAMP1 SYN2 SNAP25 RHOB SERPINB6 PVALB RAB10 STX1B TF HNRNPA3 HDLBP SPTBN1 ACAT1 RAP1A CPLX1 ACSBG1 GNAI2 PLEC PRDX2 RPL12 FSCN1 ATP2A2 NAXE ATP5ME PDIA3 EPRS1 EFTUD2 STRAP FASN GMFB NDRG4 DPP6 HSP90AA1 ACACA TLN1 ANXA5 SLC4A4 RPS19 ETFA ATP2A1 HSPA5 COPS5 EFHD2 CLTC SUCLA2 CNTN1 SLC1A2 GLOD4 AKR1B1 SNRNP200 GNB1 MYH1 GLUL ATP6V1B2 PRDX5 DNM1 KIF21A SYT2 TPPP NSF TPM1 HSPA8 CCT6A VDAC1 EIF5 AP3D1 GABARAPL2 UBA1 KLC2 CLIC1 NAPB PRPS1 ALDH5A1 CNP IMPACT HNRNPK VSNL1 VCP RUFY3 HNRNPA2B1 HSPA4L CORO1A PGAM1 GPI ALDH2 AHCYL2 EEA1 PTGES3 ECHS1 GSTM1 HSPD1 SKP1 DDX1 PRDX1 YWHAB OTUB1 KIF1A ANXA6 SLC3A2 RAB14 PPP2CA NUCLEOLIN CYFIP2 CNTN2 PPP1CA SYP DLD ATP1A3 RPLP0 ACTG1 THY1 TUBB4A AP2B1 VDAC2 H4C1 CBR1 FMNL2 TTN CCT2 RAB3A TUBA1B ARHGDIA CA3 UBR4 CISD1 MPZ ATP1A1 EIF4A3 SLC12A5 MARCKS GNB2 PSMC1 ABAT GOT1 ACSL6 NEFH VAMP1 HDHD2 AMPH SH3GL2 ACTA1 DYNC1LI1 LMNB1 ATP5PO NME2 ATP1A2 EEF1D SUGT1 PSMA1 GLTP SNCG ALDOC ATP8A1 YWHAH VPS29 STMN1 STIP1 FTH1 SPTAN1 CTSD PEA15 QDPR ACOT7 RPL11 YWHAQ TPPP3 VCPIP1 ATP6V1A TMX2 SYT1 CCT8 INA STXBP1 PARK7 PLP1 LAMC1 RPS12 CAPNS1 YWHAG H1-5 USP14 HNRNPD HNRNPU GSTK1 OPA1 PFN2 TUBA4A UCHL1 DPYSL2 ASRGL1 MYH9 CD81 FN1 SCN2A MBP MYH10 ETFB VPS35 HNRNPL ACTR1A APOD GFAP NEFL HSP90AB1 SYN1 GPD1 PLAA TLN2 SYNJ1 MPC2 NPEPPS SOD2 PSAT1 CAPZA2 CCT4 GLUD1 SLC25A3 RPL23 ATP1B2 SLC6A11 A2M ASPA DSTN SEPTIN6 ALDOA MAOA PDHB PPA1 UQCRC2 GNAO1 ATP5F1A UBE2O H1-3 NCDN FGG EIF4E WDR7 ADK FH TPP2 PSMA4 RAN MATR3 ALB PACSIN1 ACADVL PAK1 PREPL
Column: mmc2.xlsx-G93A-SOD1_P120-Unnamed_2
Caption: Supplemental Table S1

Paper: PMC8816717
